Source: Rummagene, which extracts columns of genes from supplementary tables. Genes are given as human symbols even where the study used another organism, and not in the table's order.

Genes (31): ALKBH5 CBLL1 EIF3A ELAVL1 FMR1 FTO G3BP1 G3BP2 HNRNPA2B1 HNRNPC IGF2BP1 IGF2BP2 IGF2BP3 LRPPRC METTL14 METTL16 METTL3 PRRC2A RBM15 RBM15B RBMX SND1 VIRMA WTAP YTHDC1 YTHDC2 YTHDF1 YTHDF2 YTHDF3 ZC3H13 ZCCHC4
Column: Table_1.xlsx-S6-Table_S6_Copy_number_variations_of_31_m6A_regulator_genes
Caption: in total, including TCGA-LUAD (N=568), TCGA-LUSC (N=545), GSE68465 (N=462), and GSE4573 (N=130) datasets ( **Table S1**)  Click here for additional data file

Genes (193): ABCA3 ACKR1 ACSL5 ADGRF5 ADH1B AKR1B10 ALDH2 ALOX15B ALPL APOBEC3B AQP1 AQP3 AQP4 ASPM AURKB AZGP1 BIRC5 BMAL2 BUB1 BUB1B C1orf116 C3 C4BPA C7 CACNA2D2 CCNA2 CCNB1 CCNB2 CCNE1 CD1C CDC20 CDC45 CDC6 CDCA3 CDCA8 CDK1 CEACAM6 CENPE CENPF CEP55 CHAF1B CLIC3 CLU COCH COL7A1 CTSE CTSH CTSV CYP2B6 CYP4B1 CYP4F3 DLGAP5 DLX5 DMBT1 DSG2 DSG3 DSP ECT2 EPHX1 ERCC6L EZH2 FANCI FBN2 FBP1 FCER1A FGG FMO5 FOLR1 FOS FOXD1 FOXE1 FOXM1 GCLC GGTLC1 GINS1 GINS2 GPC3 GPRC5C HELLS HJURP HLA-DMA HLA-DQB2 HMGA1 HMGA2 HOPX HP HSD17B6 IGF2BP2 JCHAIN KCNQ1 KIF11 KIF18B KIF23 KIF2C KIF4A KIFC1 KRT6A LMO3 LTF MAD2L1 MAGEA1 MAGEA12 MAGEA4 MAGEA6 MCM10 MCM2 MELK MFAP4 MGP MKI67 MLPH MMP12 MMP28 MSLN MUC1 MYBL2 NCAPG NCAPH NDC80 NDNF NEK2 NINJ2 NKX2-1 NPC2 NRGN NTS NUDT1 ORM1 PARM1 PDZK1IP1 PEG10 PFN2 PGC PHGDH PI3 PIGR PLA2G1B PRAME PRC1 PRR15L PSAT1 PTGDS PTHLH RAD51AP1 RAD54L RFC4 RHOBTB2 RNASE1 RPL39L RRM2 SCGB1A1 SCNN1B SCTR SELENBP1 SERPINA1 SERPINB5 SERPIND1 SFTPB SFTPC SFTPD SLC16A4 SLC22A3 SLC2A1 SLC34A2 SLC44A4 SLC6A8 SLPI SMPDL3B SOX2 SOX21 SPAG5 SPDEF SPINK1 SPRR3 ST3GAL5 STEAP4 SV2A TCIM TESC TFRC TK1 TMEM158 TMPRSS2 TOP2A TPX2 TRIP13 TTK TUBB2B UBE2C UCHL1 UGT8 UPK1B WFDC2
Column: Table_1.xlsx-S10-IGF2BP3
Caption: in total, including TCGA-LUAD (N=568), TCGA-LUSC (N=545), GSE68465 (N=462), and GSE4573 (N=130) datasets ( **Table S1**)  Click here for additional data file

Genes (53): ASPM AURKB BIRC5 BMAL2 BUB1 BUB1B CCNA2 CCNB1 CCNB2 CCNE1 CDC20 CDC6 CDCA8 CDK1 CENPE CENPF CEP55 CTSV DLGAP5 DSG2 ECT2 FANCI FGG FOXM1 GINS1 HJURP HMGA1 KIF11 KIF18B KIF23 KIF2C KIF4A KIFC1 MAD2L1 MCM10 MCM2 MELK MKI67 MYBL2 NCAPG NDC80 NEK2 PRC1 RAD51AP1 RPL39L RRM2 SLC2A1 SPAG5 TK1 TPX2 TRIP13 TTK UBE2C
Column: Table_1.xlsx-S12-Positive
Caption: in total, including TCGA-LUAD (N=568), TCGA-LUSC (N=545), GSE68465 (N=462), and GSE4573 (N=130) datasets ( **Table S1**)  Click here for additional data file

Genes (30): ACKR1 ADGRF5 ALOX15B CACNA2D2 CD1C CLU CTSH CYP2B6 EPHX1 FCER1A FMO5 GGTLC1 HLA-DMA HLA-DQB2 HSD17B6 JCHAIN MFAP4 MGP NINJ2 NKX2-1 NPC2 PARM1 PIGR PRR15L RHOBTB2 SCNN1B SELENBP1 SFTPB SFTPD TMPRSS2
Column: Table_1.xlsx-S12-Negative
Caption: in total, including TCGA-LUAD (N=568), TCGA-LUSC (N=545), GSE68465 (N=462), and GSE4573 (N=130) datasets ( **Table S1**)  Click here for additional data file

Paper: PMC9800857
